Paper: PMC6873707
Source: Rummagene, which extracts columns of genes from supplementary tables. Genes are given as human symbols even where the study used another organism, and not in the table's order.

Column: v1.xml-Table_5B-Gene
Genes (9): ATR, BRAF, BTK, INPP4B, MET, MYC, NBN, SMARCB1, XRCC2
